Source: Rummagene, which extracts columns of genes from supplementary tables. Genes are given as human symbols even where the study used another organism, and not in the table's order.

Genes (7): DPP10, RBFOX1, CHD6, SLC6A15, SPRY3, CPNE4, KLHL4
Column: CTM2-14-e1601-s001.docx-3-Gene

Paper: PMC10918734
